Gene lists read by software from the paper's tables and supplementary files (Rummagene). Names were converted to human gene symbols, whatever the organism studied; row order is not kept.

Genes (482): FEN1, ZNF124, DHRS11, PXMP2, NDRG2, ZBP1, EIF3K, CXCL3, N4BP2L2, ZFP36L1, SORBS2, ATAT1, PLAAT3, SCAND1, EIF5A2, IPO8, MMP28, RUNDC3B, LPCAT1, RND1, ATG4B, SOX9, GPRC5B, HIKESHI, VSNL1, SH2B1, DNAI4, PSAT1, MUC8, KLK12, ABCG5, LIN7B, UGT2A3, DDX51, HLA-DMB, NAP1L2, RCN3, ENTPD6, CD55, SYT17, TLE2, AGPAT4, CAV1, PMEPA1, PKIA, PHKA2, ZNF276, SPINK4, TEX11, TNIP3, PROC, FAM131A, IL6ST, STOM, DUOX2, ZNF43, TRIB2, CCHCR1, ARHGAP44, WWTR1, GBP1, HLA-DRB4, ACP3, TNFSF12, CPS1, IFITM3, FAIM2, HSPA4, CLDN8, MTCP1, CLDN1, LIPG, FLNC, ZNF85, IFIT3, SLC5A3, PLCD1, GRK6, MAGI1, TMPRSS3, CYP2C18, JADE1, OAS2, AIF1, ZNF44, SLC7A8, GHR, NF1, CD1D, FSTL1, PDCD4, HACD3, ERAP1, AKAP12, SH3GLB2, APIP, CIITA, DNAJC4, DCN, TGFBI, NPFF, TMEM8B, ETV2, MATCAP2, COPZ2, CXCL1, HDAC11, RABEP2, BRD3OS, DAPK2, DDIT4, ATP5PD, AK1, ZNF224, RAB31, AP5M1, ARK2N, CLDN15, ZFPM2, NEBL, NXPE4, DEFA5, LPIN1, BMAL2, TRPM6, TMPO, NRN1, PDZK1IP1, LCN2, TRAPPC13, PDK4, SRD5A3, ME3, DUSP10, EPB41L2, CFTR, CYP27A1, PNLIPRP2, SELENBP1, STEAP4, S100P, IRAK3, IFI16, PMP22, SLC22A4, NIT1, NAAA, LGALS2, COX4I1, FKBP1A, FAM89B, SULT1A1, FTH1, GABRB2, CXCL2, OSBPL3, MTCL1, L1TD1, MXRA5, DDAH2, SPAG9, AKAP7, ABCA2, ESPN, TPM4, ZNF415, C4BPA, PALLD, FILIP1L, C2, REG1B, CHN2, SORBS3, PPP3CC, SLC7A1, LYZ, PSMB9, EFNA1, MYL5, FUT2, SMAD5, SLC13A2, SERPINA1, HMGCS2, TTC21B, CCL20, BRWD1, SLC20A1, BTN3A3, FCGRT, CALU, NOL3, MAPK8IP3, PCSK1, KCTD17, PXDC1, WSCD1, APOBEC3B, PRKACB, CD209, SCN9A, ELAVL2, CPE, ESS2, CXCL8, ANXA6, REG1A, XPNPEP1, EXOC3, ARHGEF12, RPS26, ASRGL1, MACROD1, ANKRD12, LAMA1, ADGRG6, CXCL5, HRK, EPN3, RORC, PF4, RBPMS, TCN1, AGFG2, PDE4C, VNN1, CYCS, KDELR3, ETV7, TMEM50B, C3, CAPN3, TRMT9B, TCN2, SOCS1, FAM174B, DRICH1, CLK3, APOL6, FAAH, PI3, ASPM, DEFA6, NRP2, ADIRF, NOSIP, SRSF3, DIP2A, SEMA3B, AQP8, GPC4, ZNF675, LPL, TMC5, ENTPD5, EHMT2, RAB4B, CES2, ACADS, SSTR2, SPIB, ARHGEF1, FGF9, CASP1, XAF1, SCD5, PLEKHS1, TACSTD2, RNF141, RPL10L, ACSF2, BLVRA, SORD, PDIA6, DAPP1, COL3A1, FCHSD2, TRAPPC6A, ZNF580, PRUNE2, STAT6, NR3C1, EXPH5, SQLE, JAK1, EHD2, CCND2, NPTX2, LMF1, NHERF4, COL6A3, ZNF117, MINDY1, TPK1, IFITM1, CEP55, SPATA20, CFI, PHLDB1, BIRC3, SERPINB5, ZZEF1, SSR3, MUC1, G3BP1, NR5A2, COQ6, NTRK2, COL5A1, LIPA, CBR3, RUFY3, ADAM9, FOXD4, ENTREP2, PIGZ, CACNB2, TIMP1, IFI30, DMBT1, SDC3, ADM, ABCB1, HLA-DPA1, PODXL, WNT6, ASMTL, SGSM2, QPRT, DCLRE1B, MXD3, ZCCHC24, GLG1, DRAM1, PDK2, SLC44A1, LRRC14, ADGRL1, ART3, APOL1, AFF1, CWH43, TFAP2A, MCTP2, BAHCC1, CGGBP1, CEP70, ITGA6, SLC7A11, TFPI, OLFM4, LRRN2, RCN2, MRM1, ALDOB, MANF, ALCAM, DEFB1, EPHX2, ABCC6, MORF4L2, PLEKHA2, UBE2L6, CYP4F12, NOS2, ENC1, MAP3K20, FXYD3, HLA-DRA, SULF1, PCYOX1, DMAC2L, SULT1A2, LCMT1, CD44, GPER1, MOCS1, AIDA, PDIA4, SLC26A2, IGFBP5, PPDPF, AQP3, ZNF226, ANXA5, PLGLB2, IFI44, ITPKA, ZNF214, TTLL3, AP1G2, PLEKHB1, SLC6A14, THBS1, TIMM8A, AMPD1, CD74, CCDC106, ADAMTS13, CNNM2, DACH1, APOL2, C4BPB, ZSCAN16, MST1, CATSPERB, INSL5, HLA-DQB1, NFIB, LAMP3, CPM, NSUN5, PLA2R1, PML, MMP1, PQBP1, PADI2, EDIL3, LRP8, TUBGCP2, PDE6A, LRRC75B, KCND3, REG3A, PTPN13, RASSF7, FADS1, PIDD1, SAMD9, SLC38A4, HKDC1, CENPA, UBE2H, SF3A2, PCK1, GAL3ST4, TRIM22, STS, USP46, ALDH1A2, RRM2, ZNF711, ACAA1, ERO1A, KLF7, IL11RA, ITGA2, GYG2, LUM, PRKCSH, BACE2, HLA-DMA, HSP90AB1, SCD, CDC14A, MMP7, ZNF682, NDUFA3, PILRB, SRI, ZNF688, CCR6, ZNF273, ECT2, ATP6V0A2, SGMS1, INSIG1, PLAAT4, TAP2, DDX6, ELOVL5, VIPR1, IL12RB1, KYNU, ANAPC2, PGAP3, CLDN18, TRIM16, FOXH1, PRKRIP1, CKB, CLDND1
Column: pone.0215033.s003.xlsx-Sheet1-Supplementary_Table_S1
Caption: to (N = 11) normal controls from GeneLogic. The signature genes are listed in **S1 Table**  LCM-based disease signature from human patients obtained from GeneLogic.(XLSX)  Click here for additional data file

Paper: PMC6474586
